Paper: PMC12318032
Gene lists read by software from the paper's tables and supplementary files (Rummagene). Names were converted to human gene symbols, whatever the organism studied; row order is not kept.

Column: 41467_2025_62482_MOESM6_ESM.xlsx-TaqMan_Assays-Target
Genes (7): ELAVL3, SELPLG, GAPDH, PFKP, POM121, TARDBP, RCAN1
